Paper: PMC13639140
Source: Rummagene, which extracts columns of genes from supplementary tables. Genes are given as human symbols even where the study used another organism, and not in the table's order.

Column: Table2.xlsx-Sheet1-gene_name
Genes (170): HECW2 BAG3 IL18 LNPK PDCD11 MRPS31 KSR1 HSPB8 FAT1 PREX1 FCGR1A AMPH ARRB1 CD47 AHCY VAV1 CYP1B1 INTS1 SGCD NECAP2 RCOR1 ARPC5L ATL1 ATP6V1D CCDC80 COBLL1 PFDN5 PTRH2 GET3 SRP9 RAPGEF2 TPRKB MRRF UBE2V1 COL1A2 FMNL1 DAG1 NOP10 TFAM MCEE OCIAD1 FKBP2 PSMG2 UBTF VAMP8 PDLIM7 TCEA1 POLR2C ABLIM1 UFC1 PSMG3 TAB1 GUK1 COL1A1 PARVG VAV2 MMAA SRSF5 SF1 MRPL12 EIF1AX CAPZB EIF6 PSMB9 HNRNPD MADD UCHL3 TRIP10 TKFC ESYT2 PSME2 FBLN5 SEMA5A ARHGAP18 MYCBP PLS3 NDUFA3 INPP5D ATP5ME COTL1 PSMG1 SYMPK HPRT1 RPL10A ITGA4 RRP15 ATP5IF1 UBXN1 RTCA MXRA7 GOSR1 TPD52L2 LSM7 TIAM1 THBS4 EIF5A MRPL11 BCR DAPK1 SGCE PAFAH1B2 GALNT16 PSME1 PDCD5 PAICS CUL4B LSM8 AKAP8 TNFAIP8 PTEN DDX52 CASP1 IDE SRPRB MRPL49 DSG2 ITGA11 HNRNPU MXRA8 VCAM1 SSB CASP8 GSPT1 WIPF2 YTHDC2 POLR2E TIPE2 YAP1 CDC42 IWS1 ADAM10 CASK SYNPO DPCD NCKAP1L UBQLN1 DAXX ARMC10 CHMP4B PRPF31 CBX8 RANBP1 WBP2 HYPK GTF2I SFRP2 C1GALT1C1 DCP2 RAB23 CTHRC1 IKBKB ARFIP2 TOMM20 TPD52L1 NHERF1 FAM50A TSPAN15 LSM2 SGK3 EFHD2 CHORDC1 AIF1 ZMYND8 EML3 EBNA1BP2 CTTNBP2 EZH1 BAG1 CHMP4A ANAPC4

Column: Table4.xlsx-Sheet1-gene_name
Genes (118): ACTN3 GALK2 NECTIN2 PPAT FUCA2 CLEC11A PRPF39 SEMA4D NCALD FBLN5 MRPS17 FPGS TMEM101 LDHAL6A DAZAP1 PGAP2 RNF220 UCK1 CMPK2 STAM2 ERBB2 BTF3L4 BTF3 PSMB10 HDAC5 BAIAP2 SUFU ITGAV SEPHS1 FGA ALDOA HSPB2 MRPS22 LILRB1 COMMD9 ORM1 TUBGCP3 FMR1 LSM5 METTL15 ANGPTL1 TNNT3 DAB2 MYH4 ZPR1 PGAM2 SCYL3 TUT1 COMMD10 ERP29 MRPS7 GALNS DLST ACY1 TMEM53 ZC3H7A DTD2 SEPSECS CCN3 ANKZF1 SGCG CASTOR2 MYH13 PDE4DIP UBQLN4 VASN MZT2B ZFYVE19 MYOT CKMT2 PALS1 MTX3 TCF12 PLEKHA1 MDH2 IFT25 ZC3HAV1L PFDN1 ENTPD6 TPI1 SAE1 FPGT DDX47 PAPPA CDK2AP1 TNNC2 RABEPK MPI ORM2 FBLIM1 FAM20B MYBPC2 XYLB GPHN NCSTN SLIT2 EPS15L1 LIN7C FGG PFDN5 FGB SLC7A5 PTPRJ ACTBL2 PROS1 MYH8 CEP76 PILRA SH3BGR CSTF2 MYOM1 GAS7 NLE1 LAMTOR3 DHX32 TNNI1 GATD3 EEF1A1
